Gene lists read by software from the paper's tables and supplementary files (Rummagene). Names were converted to human gene symbols, whatever the organism studied; row order is not kept.

Genes (764): CTLA4, VSIR, LILRB1, CCR5, CDH5, CD1C, CCL11, CD4, OASL, SLAMF6, CUL9, IL6R, SELL, DEFB1, FCGR2B, FASLG, TRAF4, TNFAIP6, IGF2R, BTLA, CTSS, TWIST2, KIR3DL3, CAMP, CEACAM8, HPRT1, LILRA6, FKBP5, S1PR1, DOCK9, CX3CR1, MAPK1, PLA2G2A, KIT, CSF3R, IL18R1, HDAC3, KLRF2, PTGER2, CASP8, CCR6, PSMB10, MAP3K1, C7, SMAD2, CR1, IL23R, CTNNB1, CMKLR1, CEACAM1, CD163, PIGR, GZMH, KLRK1, TNFRSF13B, IFNAR1, IFIT1, ABCB1, BATF3, MAFK, IL17RA, AREG, CXCL13, SH2D1A, BCL3, CD44, IL10, CLEC7A, TNFSF4, HLA-DOB, ITGA4, GFI1, CCL20, PTPN6, EIF2A, MASP2, LILRB5, GPR183, C1QA, IL16, IFIT2, MEF2D, NLRP3, CD83, HLA-A, TNFRSF4, IL27, IL1R1, CCR4, PTAFR, RTRAF, SOCS3, KLRG1, HLA-DRB1, TYROBP, IL12B, IFNA2, FPR2, CCR8, HLA-DQB1, CD3D, TNFRSF9, STAT4, CXCL11, TNFSF10, POLR2A, TLR8, C5, PTPRC, SMAD7, DPP4, DUSP4, OAZ1, ATM, CD47, LAIR1, GATA3, CD38, CD6, ZBTB16, HMGB2, STAT5A, CD274, KLRB1, MX1, ZAP70, RIGI, PSMC2, CD1E, BCL6, CCL24, PTPN22, PTPN2, RRAD, C4A, CD1A, KLRD1, LAMP3, TARP, TRADD, IL20, HLA-C, LITAF, IL1A, CD96, LILRA1, ARG2, CD79A, CD24, CD1D, CD40LG, IL7, ITLN1, NFKB2, DEFB4A, CD8A, BLK, PDGFRB, ATG5, PLA2G2E, FOXP3, SOCS1, JUN, IL3, EGR1, C6, NCR1, CEACAM6, IFNG, ICAM4, SMAD3, TLR3, IL21R, LILRB3, BLNK, C3AR1, PTGDR2, ITGA2B, CD55, IDO2, CXCR2, ITLN2, CD70, CCL1, ATG16L1, PIK3C2G, GNLY, PPARG, NFATC2, CR2, HMGN1, CD164, ERCC3, CCL21, CCR3, IL7R, AIRE, DEFB103A, PTGFR, NOS2, TNFRSF1B, MAVS, TLR1, CCL2, ENTPD1, TLR4, BAX, HLA-B, HLA-DPB1, TRAF3, IL2RB, PSMD7, ICAM5, KCNJ2, SDHA, PDCD1LG2, HLA-DMB, DDX50, XCR1, DAXX, CCL8, APOE, ADA, TYK2, FCGR2A, IL18RAP, HMGB1, MAP2K1, CXCL12, TLR5, TRIM39, MAP2K4, SHC1, IL4R, MASP1, ISG20, C8G, IL12RB2, TNFSF13B, NFKBIZ, CCL19, TCF7, MYD88, G6PD, STAT6, IL23A, IL22, CCL23, IRGM, CFP, RIPK1, RAPGEF2, MYL2, CCL13, PDGFB, PLAUR, EDNRB, LTA, CD68, CMA1, FADD, ALOX15, CD46, CXCL2, CXCR4, CSF3, MME, MAP3K5, EBI3, PPP1R12B, GNGT1, IFI44, IL33R, CD1B, CD80, CSF1R, MS4A1, CASP3, CCL4, PRKCD, CISH, BCAP31, TPSAB1, CD58, GZMK, IFI35, LAIR2, MAPK11, CX3CL1, PSMB8, FCAR, CIITA, SELPLG, ICAM2, CLEC4E, KIR3DS1, CD207, MEF2C, S100A9, IL1RAP, RELB, USP9Y, HSH2D, IL11RA, NCAM1, CFI, FLT1, IL1B, IKZF2, MBL2, IKBKB, PSMB5, CD48, MAPKAPK2, HLA-DRA, IL13RA1, FAS, HIF1A, CCL5, OAS3, LIF, BIRC2, IL21, CCR1, RAG2, TAP2, KLRF1, KLRC1, STAT3, ITGAX, MBP, PRKCB, BTK, CCR7, LEF1, SLAMF7, NCF4, TNFAIP3, IL2, IL5RA, JAK3, NFIL3, GP1BB, CFD, IFIH1, PMCH, NOD1, MEF2A, LTB4R, STAT1, ITGB2, EGR2, RAC1, ABL1, GNAS, EIF2AK2, ALOX12, NOTCH2, IRAK2, CEBPB, IRF5, IRF8, CD276, TGFB3, NFATC4, AICDA, IRF7, CXCR6, RAF1, CXCL6, CCR10, TNFSF8, C1QBP, CCL7, C8A, POU2F2, IFNGR2, PPIA, GTF3C1, MAP4K4, TNFRSF14, CD209, LILRA4, KLRG2, CD7, CLEC4A, TCF4, FXYD2, KNG1, TBP, CD59, IL2RG, FUT5, PDCD1, EOMES, IL26, CRP, SELE, MAP3K7, KIR2DL4, XCL1, IL1R2, IRF3, BCL2L11, NFATC1, TGFBI, BCL10, PLAU, AKT3, HAMP, IFNB1, ITGAL, REPS1, TNFSF13, TNFSF11, MYC, IL33, LIMK1, MARCO, CCL22, SIGIRR, CLEC5A, ZNF205, MKNK1, PRG2, CD2, LTK, DEFA1, TGFBR2, FCER1A, IL17F, XBP1, IFI16, MAPK8, FCGR1A, APP, FCER1G, CD3G, LILRA3, JAK2, CLU, CCL3, GPI, MMP9, PDGFA, HAVCR2, TSLP, LCP2, TNFRSF18, PLAAT4, TREM2, CD9, CXCL3, TNFSF14, BATF, UBB, TRAF1, SMPD3, RAG1, C4BPA, GBP1, TNF, CCL15, ATF2, RELA, IRGC, CXCL5, MAFF, CD82, C9, IL12RB1, ILF3, ANP32B, CD14, MX2, IKBKE, SRC, NOD2, PLCB1, NFATC3, LTBR, ELK1, PYCARD, PDCD2, TBX21, CD22, MSR1, TNFRSF8, STAT5B, MAP4K1, CFH, CD28, LTF, LCK, LY96, IFIT3, LTB, PTGS2, AGER, HFE, PRDM1, PLA2G6, TAP1, IL5, GUSB, HRAS, PECAM1, CHIT1, FOXJ1, GNAQ, TNFSF15, IKZF1, JAK1, C4B, MAPK14, TOLLIP, IL36R, CD3E, C1R, CCND3, CSF2RB, HLA-DQA1, ITGA6, MMP3, PTK2, CCL18, IL10RB, IKBKG, SIGLEC1, NEFL, KEAP1, MR1, CD79B, SMAD5, PAX5, TBK1, KLRC3, FCGRT, CYSLTR2, C3, TNFSF12, IFNL2, LILRB4, MIF, RIPK2, LAG3, LILRB2, CYSLTR1, NFKB1, IL19, CD5, CD27, B3GAT1, IRAK1, CTSC, ROCK2, CD86, ETS1, TLR7, CDKN1A, TLR2, CD244, CD19, ITGAE, ICAM3, ATG7, SYT17, TIRAP, GZMB, THY1, ARHGDIB, IL17B, TFRC, CRADD, CD34, TAL1, NFKBIA, TGFB1, OXER1, MPPED1, CXCR3, IL11, IL6ST, TP53, TRAF5, MAPKAPK5, MAP3K9, NOX1, CASP10, LILRA2, AHR, IL17A, TAGAP, MAF, IRAK4, RHOA, CD36, CXCL8, IDO1, IL1RN, FOS, TLR6, NR3C1, CTSG, SIRPA, BORCS8, OAS2, IRF4, HDAC4, TICAM1, BAD, CXCR1, MAPK3, KIR3DL1, SKI, UBE2L3, ICOSLG, TNFRSF17, POLR1G, IL12A, ABCF1, MRC1, PTGIR, RORC, SLAMF1, PRKCA, TGFBR1, CD247, HSPB1, TNFRSF11A, BID, NT5E, IFNAR2, CCL26, ATG12, BCL2, FLT3LG, IRAK3, ICOS, PRF1, CCR2, NOTCH1, MALT1, KLRC2, CD160, C1QB, FN1, CDC42, THBS1, STING1, GZMM, CHUK, TUBB, RPS6KA5, LILRA5, PLA2G4A, CFL1, SPP1, IL13, TGFB2, TRAF2, IL6, CXCL10, TRAF6, ELP1, MUC1, CARD9, IFITM1, IL2RA, CD99, NFE2L2, TBXA2R, C2, CFB, ITGB1, ALAS1, CXCL1, HLA-DPA1, IFNL3, CASP2, DDIT3, PTGS1, EWSR1, PSMB9, CEACAM3, PTGER3, FYN, TNFRSF13C, CD81, TNFSF18, CD8B, ATG10, CCL16, IL4, PTGER1, MAP4K2, CSF2, CASP1, C8B, CD69, CXCL9, MS4A2, IFNL1, IKZF3, IL18, IL9, F13A1, ITGAM, MAFG, SYK, ITGA5, HLA-DMA, IL10RA, MAX, GNB1, IFNGR1, ICAM1, MCL1, BST2, IL15, ARG1, MAP2K6, KIR3DL2, ALOX5, CREB1, FEZ1, RUNX1, IFNA4, IRF1, LGALS3, GRB2, PSMB7, TLR9, SLC2A1, HSPB2, VTN, NUP107, GZMA, CD53, S100A8, CD40, PML, CYBB, STAT2, TAPBP, CCL17, CD74, CCRL2, CSF1, CLEC6A, SERPING1, B2M, BCL2L1, IL22RA2, C1S, VCAM1, PTGER4, RNASEL, TIGIT, HSD11B1, LTB4R2, ZEB1, OAS1, PPBP
Column: 41591_2025_3496_MOESM4_ESM.xlsx-Source_Data_File_Figure_5-Probe_Name

Paper: PMC12003170
